Gene lists read by software from the paper's tables and supplementary files (Rummagene). Names were converted to human gene symbols, whatever the organism studied; row order is not kept.

Genes (27): PSMC3IP KIF22 CDCA5 FANCI KIF23 NCAPG NCAPD3 SACK1D DPYSL3 CIT TACC3 LYPD1 DSCC1 PHF19 CDC7 HAUS8 HMGB3 MCM10 GAPDH PIMREG PRR11 SPAG5 SPC24 TNFRSF19 RUMY1 KIF20A ZNF367
Column: 12672_2024_943_MOESM1_ESM.docx-0-Gene

Genes (6): STAT1 CDK1 GAPDH BIRC5 MCM2 CCNE1
Column: 12672_2024_943_MOESM1_ESM.docx-1-Antibody

Genes (27): SACK1D ZNF367 TNFRSF19 TACC3 CDC7 PSMC3IP KIF20A DSCC1 PHF19 KIF23 CIT PRR11 FANCI PBK LYPD1 SPC24 NCAPG2 HAUS8 RUMY1 DPYSL3 MCM10 SPAG5 HMGB3 KIF22 NCAPD3 CDCA5 PIMREG
Column: 12672_2024_943_MOESM1_ESM.docx-3-Gene

Genes (20): CIT TACC3 NCAPG MCM10 KIF23 KIF20A HMGB3 PBK LYPD1 SPC24 SACK1D KIF22 PHF19 NCAPD3 CDC7 DSCC1 TNFRSF19 PSMC3IP SPAG5 PRR11
Column: 12672_2024_943_MOESM1_ESM.docx-4-Genes

Genes (25): SPAG5 KIF20A PHF19 KIF23 KIF22 MCM10 CDC7 PBK NCAPD3 TACC3 DPYSL3 CDCA5 SACK1D DSCC1 TNFRSF19 FANCI SPC24 PRR11 HMGB3 ZNF367 HAUS8 PIMREG LYPD1 NCAPG PSMC3IP
Column: 12672_2024_943_MOESM1_ESM.docx-5-Gene

Genes (19): PRR11 DSCC1 MCM10 LYPD1 KIF23 PBK TACC3 KIF20A CDC7 SPC24 SPAG5 PSMC3IP HMGB3 NCAPD3 NCAPG KIF22 TNFRSF19 SACK1D PHF19
Column: 12672_2024_943_MOESM1_ESM.docx-6-Gene

Paper: PMC10957831
